Gene lists read by software from the paper's tables and supplementary files (Rummagene). Names were converted to human gene symbols, whatever the organism studied; row order is not kept.

Genes (1251): A1BG ABCA3 ABCF3 ABHD6 ACAD8 ACADVL ACAP2 ACER2 ACKR2 ACVR1B ADAM17 ADAM28 ADAM8 ADAMTSL5 ADCY10 ADCY6 ADGRV1 ADO ADPGK ADTRP AGPAT1 AHCYL2 AIG1 AK9 AKAP10 AKAP8L AKIRIN1 AKR1B1 ALDH1A2 ALG2 ALG5 ALKBH6 AMFR AMMECR1L AMN1 AMPD3 ANG ANGEL1 ANGPT1 ANGPTL4 ANGPTL6 ANKFN1 ANKMY2 ANKRA2 ANKRD29 ANKRD42 ANKRD46 ANKRD6 ANKZF1 ANO10 AP1S1 AP3M2 AP3S1 APBA3 APLP1 APLP2 APMAP ARF3 ARFGEF3 ARFIP1 ARFRP1 ARHGDIG ARHGEF37 ARHGEF7 ARL1 ARSG ART3 ARV1 ASPH ATAD1 ATF6 ATG13 ATG2A ATG4A ATG4B ATG9A ATL3 ATOSB ATOX1 ATP13A1 ATP13A2 ATP13A4 ATP1B3 ATP2C1 ATP6AP1 ATP6AP2 ATP6V0A1 ATP6V0B ATP6V1A ATP6V1E1 ATP6V1F ATP6V1G1 ATP6V1H ATRN AUP1 AXDND1 AZIN2 B3GNT2 B4GALNT2 B4GALNT3 B4GALT7 B4GAT1 BACH1 BAD BCAP29 BCAP31 BCL10 BCL2L1 BCL2L2 BECN1 BEST3 BET1 BEX3 BFAR BHMT2 BICD2 BLOC1S2 BLTP2 BMP3 BNIP2 BOLA1 BPGM BPI BRAP BRF2 BRK1 BRSK1 BSDC1 BSG BTBD10 BTRC C19orf12 C19orf38 C1GALT1 C1GALT1C1 C1orf122 C1orf216 C22orf23 C2CD2L C2orf69 C2orf72 C3 C3orf62 C5orf15 C7orf25 C9orf78 CA7 CAB39L CACNA2D3 CACNB4 CALCOCO1 CALU CALY CAMKK2 CAPN12 CAPN7 CARD6 CASKIN1 CBARP CBFA2T2 CBX4 CC2D1B CCDC107 CCDC148 CCDC158 CCDC47 CCDC62 CCDC68 CCDC69 CCDC91 CCL20 CCL26 CCL4 CCND1 CCNDBP1 CCNE1 CCPG1 CCR7 CCSER2 CCZ1B CD177 CD2AP CD40 CD44 CD46 CD55 CD63 CD72 CDADC1 CDC16 CDC37L1 CDC42BPG CDC50A CDH1 CDH13 CDIPT CDK5RAP3 CDKL4 CDKN1A CDON CDYL CENPT CERCAM CERS2 CFAP96 CGREF1 CGRRF1 CHID1 CHMP1B CHMP4B CHMP5 CHP1 CHPF CHPF2 CIAO1 CIDEC CLCC1 CLCN3 CLDN1 CLDN16 CLPTM1 CLSTN2 CMAS CMPK1 CMTM4 CNIH1 COG1 COG6 COL4A3 COL8A1 COLQ COMP COQ10B COQ4 COX14 COX7A1 CPD CPNE4 CPNE8 CREB3 CREBL2 CRELD1 CRYL1 CRYZ CSF1 CSF2 CSGALNACT2 CSNK1D CSPG5 CSRNP2 CST3 CTBS CTSS CTSZ CXCL12 CXCL14 CXCL16 CXCR2 CYB561 CYB561A3 CYB5D2 CYP11A1 CYP26B1 DAD1 DAG1 DAGLB DBNDD1 DCHS2 DCTN4 DCTN6 DCUN1D1 DCUN1D3 DDB1 DDB2 DDRGK1 DDX42 DEAF1 DEDD2 DEGS1 DENND2C DENND4A DERL1 DGAT1 DGAT2 DHRS13 DHRS7 DHX32 DISP1 DKK1 DKK2 DLGAP4 DLK2 DNAAF1 DNAJB1 DNAJB14 DNAJB9 DNAJC1 DNAJC16 DNAJC18 DNAJC3 DNAJC5 DNAJC6 DNAL1 DNASE1L1 DNMBP DOCK6 DOCK8 DOK1 DORIP1 DPAGT1 DPCD DPH7 DRAM2 DRC11 DRGX DUOX1 DUSP26 DUSP28 DUSP3 DUSP4 DYNC1LI2 DZIP1 EAF1 ECM1 EDEM3 EFCAB5 EFCAB6 EHBP1L1 EIF1AX EIF2AK3 EIF4G3 EMC3 EMC7 EME2 EML2 ENGASE ENO3 ENPP4 ENTREP3 EPGN EREG ERGIC1 ERGIC3 ERLEC1 ERMN ERN1 ERO1A ERO1B ERP44 ESM1 ESYT3 ETV5 EVC EVC2 EVI5L EXT2 F2R FADS3 FAM114A1 FAM120B FAM162A FAM174A FAM177A1 FAM185A FAM186A FAM199X FAM219A FAM234B FAM32A FAM3C FAM8A1 FBF1 FBXL16 FBXL17 FBXL5 FBXL8 FBXO31 FBXO9 FBXW11 FBXW7 FCHSD1 FGF11 FGF13 FICD FIG4 FKBP14 FKBP2 FLII FLVCR2 FN3K FNDC3B FNDC4 FOCAD FRMD8 FTO FUNDC2 FYTTD1 G3BP2 GABARAPL2 GABBR1 GAD1 GADD45A GALNT1 GALR2 GAMT GBA1 GBE1 GDE1 GDF11 GDF15 GDPD1 GEM GFPT1 GGCX GGPS1 GID4 GIGYF1 GINM1 GJB5 GLA GLB1 GLRB GLT8D1 GLTP GM2A GMCL1 GMIP GNAS GNPTG GNS GOLGA7 GOLIM4 GORASP2 GPBP1L1 GPN2 GPR107 GPR137 GPR146 GPR176 GPR68 GPRC5D GREB1L GRIPAP1 GSN GTF2IRD1 HACE1 HADHB HAGH HAPSTR1 HBEGF HDAC10 HEATR5B HELQ HEPHL1 HGF HGSNAT HHAT HIBCH HINT3 HIPK3 HM13 HMCN2 HMGCL HPX HS2ST1 HSD17B1 HSD17B12 HSDL1 HSPA4L HSPB8 HTR2A HYAL2 ICAM1 ICAM5 IDS IFNAR1 IFNAR2 IFNGR1 IFNLR1 IFT20 IGF2R IGFBP5 IGFBP7 IGSF8 IL12A IL15 IL18 IL1A IL1B IL1RAP IL7 INHBB INPP1 INPP5D INPP5F IPMK IPO13 IQGAP2 IQSEC2 IRAK2 IRGQ ISCA1 ISLR2 ITGB5 JAGN1 JAM3 JCHAIN JKAMP JTB KCNJ15 KCNMB4 KCTD11 KDM4B KDM4C KDM6A KDSR KIAA0232 KIAA1191 KIAA1549 KIAA1671 KIAA1958 KIAA2013 KIF16B KIF1C KIFAP3 KL KLHDC1 KLHL27 KLHL28 KLHL36 KLHL7 KLRD1 KRT17 KTN1 LAMP2 LAMTOR2 LANCL3 LARP6 LCA5L LDLRAD4 LDOC1 LEKR1 LEMD2 LEMD3 LEP LEPR LGALS8 LGI4 LGMN LHFPL2 LIG4 LMBR1 LMBRD2 LMF1 LMF2 LMLN LPCAT2 LPIN2 LRIG1 LRP12 LRP2 LRPAP1 LRRC15 LRRC3 LRRC36 LRRC57 LRRC8D LSM11 LSMEM1 LTA4H LTAP1 LTF LYRM1 LYSMD2 LZTR1 MADCAM1 MAFF MAN1B1 MAN2A1 MAN2A2 MAP1LC3B MAP3K12 MAP3K6 MAP3K7 MAP4 MAP4K2 MAPK8IP3 MAPRE3 MAX MBOAT7 MBTPS1 MBTPS2 MCFD2 MDM2 MED10 MEI1 MEOX1 METTL22 MFN2 MFSD11 MGAT4B MGST2 MGST3 MIEF1 MIMS2 MINPP1 MISO1 MLF1 MMAA MMRN2 MOB3C MOBP MOGS MOSPD2 MPP2 MRC1 MROH1 MRS2 MTDH MTFR1L MTHFD1L MTPN MUC13 MUL1 MXD1 MYH2 MYL3 MYOM1 MYOZ2 MYRIP MYZAP N4BP1 NAA10 NAA30 NAAA NADK NAPA NAT9 NBL1 NCDN NCF2 NDUFA13 NECAP1 NEIL2 NEU1 NEURL1 NFASC NFE2L1 NFE2L3 NFKB2 NFKBIE NGFR NGRN NIPA1 NIPA2 NIT2 NKIRAS1 NKIRAS2 NLRC4 NLRP10 NME3 NME5 NMNAT1 NMNAT2 NMRK1 NOL3 NOMO1 NPAS3 NPEPPS NPLOC4 NPNT NPRL2 NPTN NR1H2 NR4A2 NRBF2 NRXN1 NSRP1 NT5DC1 NTN1 NTRK3 NUDCD3 NUDT22 NUDT9 NUMB OAS1 OAT OCIAD1 OCLN OCRL OFD1 OGFOD3 OPA3 OPRD1 OPTN ORMDL1 ORMDL3 OSBPL2 OSTM1 OTOF P3H3 P4HA2 PABPC4 PADI2 PADI3 PAOX PAPPA2 PARD6A PARD6B PCBD2 PCDH1 PCMT1 PCMTD1 PCNP PCOLCE2 PCSK1N PCYT1A PDE12 PDE4C PDE6D PDGFC PDHX PDIA2 PDIA3 PDIA5 PDLIM4 PDPK1 PDRG1 PEBP4 PECAM1 PEX7 PFKM PFN2 PGAP2 PGM1 PGPEP1 PHF20 PI4K2A PI4KB PIGB PIGG PIGO PIGV PIK3C3 PIK3R6 PIM2 PINK1 PIP4K2B PIP5KL1 PITPNA PJA2 PLA2G12A PLA2G15 PLAT PLBD2 PLCB4 PLCH1 PLD3 PLD5 PLEKHM1 PLPPR2 PLXNA3 PNPO POFUT1 POFUT2 POGLUT1 POLR3GL POLRMT POMGNT1 POMT2 PORCN POU2F2 PPFIA4 PPFIBP1 PPIP5K1 PPP1R12C PPP1R16A PPP1R36 PPP1R3F PPP1R3G PPP2R5B PPP6R2 PRAF2 PRDM1 PRDX2 PRDX4 PRELID3A PRKRIP1 PROSER2 PRR36 PRR7 PRSS23 PRSS27 PRSS53 PSAP PSEN1 PSKH1 PSMD10 PTDSS1 PTH1R PTPMT1 PTPN11 PTPN23 PTPN4 PTPRF PTPRJ PTPRO PTPRR PTPRZ1 PWWP2B QPCTL R3HDM2 RAB11B RAB11FIP5 RAB21 RAB22A RAB2B RAB32 RAB33B RAB3IP RAB5A RAB6A RAB7A RAB9A RABGEF1 RABGGTA RABIF RAI14 RALGDS RANBP9 RBM18 RBPJ RDH10 RDH5 REEP2 REEP3 RELA RENBP RER1 RETSAT RGMB RHBDD1 RHBDF1 RHBDF2 RIC1 RILPL1 RIOK3 RMDN3 RNF10 RNF11 RNF111 RNF113A RNF121 RNF13 RNF139 RNF14 RNF144B RNF181 RNF19B RNF20 RNF215 RNMT RNPC3 RORA RPL15 RPN1 RPN2 RRM2B RRN3 RSPH3 RSPH9 RTCA RUBCN RUNDC1 RUNDC3B RUSC2 RWDD1 RWDD2A SACM1L SAMD10 SAMD14 SAMD8 SARAF SASH1 SAT1 SAXO4 SBDS SCAF1 SCAMP1 SCAMP2 SCAMP3 SCAMP4 SCARB1 SCN4A SCNN1A SCNN1G SCYL1 SCYL2 SDAD1 SDCBP2 SDF2 SEC11C SEC24B SEC62 SENP2 SENP5 SERGEF SERPINB10 SERPINE1 SERPINI1 SESN2 SETD3 SETD7 SEZ6L2 SFRP2 SFXN4 SGCB SH2B2 SH3BGR SH3PXD2A SHANK3 SIL1 SIN3B SIRPA SLAMF7 SLC10A3 SLC16A2 SLC16A3 SLC17A5 SLC20A1 SLC22A17 SLC25A20 SLC25A26 SLC25A28 SLC25A39 SLC25A43 SLC25A45 SLC25A51 SLC27A4 SLC28A3 SLC29A1 SLC2A13 SLC2A6 SLC2A8 SLC30A5 SLC30A6 SLC30A7 SLC31A1 SLC31A2 SLC33A1 SLC33A2 SLC35A1 SLC35A2 SLC35A3 SLC35E1 SLC35E3 SLC35E4 SLC36A1 SLC39A13 SLC39A7 SLC39A9 SLC41A1 SLC46A1 SLC4A11 SLC4A2 SLC50A1 SLC5A12 SLC6A8 SLC75A1 SLC9A1 SLC9A6 SLC9A7 SLC9D1 SLU7 SMG5 SMG7 SMG8 SMURF2 SNAPC4 SNIP1 SNPH SNRNP70 SNRPN SNX19 SNX25 SNX29 SNX3 SOD2 SOX8 SPAG4 SPATA18 SPATA2L SPCS1 SPESP1 SPG7 SPINT2 SPP1 SPPL2A SPR SPRED3 SPRYD3 SPRYD7 SPSB3 SPTBN2 SRD5A2 SRP14 SRSF5 SSH1 SSR3 SSR4 SST ST3GAL3 ST6GALNAC4 STAMBP STC1 STK35 STRIP1 STUB1 STX16 STX4 STXBP1 SUCO SUFU SULT4A1 SUSD1 SUSD6 SYF2 SYS1 SYT17 SYVN1 TADA2B TAF13 TANGO2 TAOK2 TAPBP TAPT1 TATDN3 TAX1BP1 TBC1D10C TBC1D13 TBC1D15 TBC1D20 TBC1D24 TCEANC2 TCFL5 TCP11L1 TDRKH TEC TERF2IP TEX2 TEX9 TFAP2C TG TGFA TGFBRAP1 TGM1 THAP2 THEM5 THTPA TIGAR TIPARP TJP3 TLCD1 TLE2 TM2D1 TM6SF2 TM7SF2 TM7SF3 TM9SF2 TM9SF3 TM9SF4 TMBIM1 TMBIM6 TMC7 TMCC1 TMCO1 TMED1 TMED10 TMED2 TMED4 TMED7 TMEM106A TMEM115 TMEM129 TMEM131 TMEM147 TMEM151A TMEM165 TMEM17 TMEM170B TMEM182 TMEM184B TMEM198 TMEM200A TMEM205 TMEM230 TMEM236 TMEM245 TMEM254 TMEM258 TMEM259 TMEM263 TMEM38B TMEM39A TMEM41A TMEM41B TMEM59 TMEM59L TMEM62 TMEM63B TMEM68 TMEM74B TMEM87B TMOD3 TMPRSS7 TMTC3 TMX2 TNF TNFAIP1 TNFSF15 TNFSF18 TNIP1 TNK2 TNNC2 TNS4 TOM1 TOP6BL TOR1A TOR1AIP1 TOR1AIP2 TOR1B TP53I13 TPBG TPCN1 TPH2 TRAF3 TRAF6 TRAK2 TRAPPC13 TRAPPC3 TRAPPC3L TRAPPC6B TREM1 TRH TRIM23 TRIM29 TRIM8 TRPC1 TRPM2 TRPV2 TRPV3 TSC2 TSC22D1 TSPAN1 TSPAN13 TSPAN3 TSPAN7 TSPYL1 TSPYL2 TTC13 TTC19 TTC3 TTC7B TUBGCP2 TUBGCP6 TUSC2 TXK TXLNB TXNDC11 UBA5 UBAC1 UBAC2 UBE2F UBE2G2 UBE2Q1 UBE2Z UBFD1 UBL3 UBR3 UBXN4 UCHL3 ULK4 UNC13B UNC50 URGCP USP20 USP38 USP53 UVRAG VAPB VEZT VGF VKORC1 VPS18 VPS37A VPS37C VPS53 WBP1L WDR26 WDR31 WDR44 WDR45 WDR45B WDR47 WDR90 WFDC3 WIPI2 WNT11 WNT16 WNT2 WNT9A WTAP XDH XIAP XIRP1 XIRP2 XXYLT1 XYLT2 YIPF3 YIPF4 YIPF6 ZBTB25 ZBTB38 ZBTB43 ZBTB46 ZBTB48 ZBTB7A ZC2HC1C ZC3H11A ZC3HAV1 ZDHHC14 ZDHHC18 ZDHHC21 ZDHHC24 ZDHHC3 ZDHHC5 ZDHHC9 ZEB2 ZER1 ZFR ZFYVE27 ZNF142 ZNF385A ZNF654 ZNF667 ZNF668 ZNF691 ZNF692 ZNFX1 ZNHIT1 ZRSR2
Column: 41467_2025_59403_MOESM4_ESM.xlsx-Fig_4b-Fig_4b

Genes (33): APAF1 ATM ATR BAX CCNG1 CDC25C CDKN1A CHEK1 CHEK2 CIRBP CREBBP E2F7 EP300 FAS GADD45A KAT2B KAT5 MDM2 MLH1 MSH2 PCNA PRKDC PRMT5 RRM2B SETD7 SFN SUMO1 SUMO2 TERT TP53 WRAP53 XRCC5 XRCC6
Column: 41467_2025_59403_MOESM4_ESM.xlsx-Fig_6-Fig_6b

Paper: PMC12049446
